Gene lists read by software from the paper's tables and supplementary files (Rummagene). Names were converted to human gene symbols, whatever the organism studied; row order is not kept.

Genes (1008): ABAT, ABCB1, ABCC1, ABCC8, ABCC9, ABCG2, ABHD6, ABL1, ACACA, ACACB, ACE, ACHE, ACKR3, ACP1, ACP3, ADA, ADAM17, ADAMTS4, ADAMTS5, ADCY1, ADCY10, ADK, ADORA1, ADORA2A, ADORA2B, ADORA3, ADRA1A, ADRA1B, ADRA1D, ADRA2A, ADRA2B, ADRA2C, ADRB1, ADRB2, ADRB3, AGPAT2, AGTR1, AGTR2, AHCY, AHCYL1, AHR, AKR1A1, AKR1B1, AKR1B10, AKR1C1, AKR1C2, AKR1C3, AKR1C4, AKT1, AKT2, AKT3, ALB, ALDH2, ALK, ALOX12, ALOX15, ALOX15B, ALOX5, ALOX5AP, ALPG, ALPL, AMD1, AMPD1, AMPD2, AMPD3, AMY1A, AMY2A, ANPEP, AOC2, AOC3, APEX1, APOB, APP, AR, ARG1, ASAH1, ASNS, ATIC, ATM, ATP12A, ATP1A1, AURKA, AURKB, AVPR1A, AVPR2, AXL, BACE1, BACE2, BAD, BAZ2A, BAZ2B, BCHE, BCL2, BCL2A1, BCL2L1, BCL2L2, BDKRB1, BDKRB2, BIRC2, BIRC3, BLK, BMP1, BMX, BRAF, BRD2, BRD3, BRD4, BRD9, BRS3, BTK, C1S, C3AR1, C5AR1, CA1, CA12, CA13, CA14, CA2, CA3, CA4, CA5A, CA5B, CA6, CA7, CA9, CACNA1B, CACNA1H, CACNA2D1, CALCRL, CALM1, CAMK2B, CAMK2D, CAPN1, CAPN2, CARM1, CASP1, CASP2, CASP3, CASP4, CASP6, CASP7, CASP8, CASP9, CASR, CBFB, CBR1, CBX4, CBX7, CCKAR, CCKBR, CCNT1, CCR1, CCR2, CCR4, CCR5, CCR9, CD22, CD38, CD81, CDA, CDC25A, CDC25B, CDC25C, CDC42, CDC45, CDC7, CDK1, CDK2, CDK4, CDK5, CDK6, CDK7, CDK8, CDK9, CENPE, CES1, CES2, CETP, CFD, CFTR, CHEK1, CHEK2, CHKA, CHRM1, CHRM2, CHRM3, CHRM4, CHRM5, CHRNA7, CHRND, CHUK, CLK1, CLK2, CLK3, CLK4, CMA1, CNR1, CNR2, COMT, COQ8B, CPA1, CPB2, CPT1A, CREBBP, CRHR1, CSF1R, CSK, CSNK1A1, CSNK1G1, CSNK2A1, CSNK2A2, CTNNB1, CTRC, CTSA, CTSB, CTSD, CTSG, CTSK, CTSL, CTSS, CTSV, CXCL8, CXCR1, CXCR2, CXCR3, CXCR4, CYP11B1, CYP11B2, CYP17A1, CYP19A1, CYP1A1, CYP1A2, CYP1B1, CYP24A1, CYP26A1, CYP26B1, CYP27A1, CYP2C19, CYP2C9, CYP2D6, CYP3A4, CYP51A1, CYSLTR1, DAGLA, DAO, DAPK1, DAPK3, DBH, DCTPP1, DDX3X, DGAT1, DGAT2, DHCR7, DHFR, DHODH, DLG4, DNM1, DNMT1, DNMT3B, DOT1L, DPP4, DPP7, DPYD, DRD1, DRD2, DRD3, DRD4, DRD5, DUSP1, DUSP3, DUT, DYRK1A, DYRK1B, DYRK2, ECE1, EDNRA, EDNRB, EEF2K, EGFR, EGLN1, EHMT1, EHMT2, EIF2AK2, EIF2AK3, EIF4A1, EIF4E, EIF4H, ELANE, ELOVL6, ENPEP, ENPP2, EP300, EPAS1, EPHA1, EPHA2, EPHA3, EPHA4, EPHA5, EPHA6, EPHB2, EPHB3, EPHB4, EPHX1, EPHX2, ERAP1, ERAP2, ERBB2, ERBB4, ERN1, ESR1, ESR2, ESRRA, ESRRB, EZH2, F10, F11, F12, F13A1, F2, F2R, F2RL1, F3, F9, FAAH, FABP1, FABP2, FABP3, FABP4, FABP5, FADS1, FAP, FASN, FBP1, FDFT1, FFAR1, FGF1, FGF2, FGFR1, FGR, FKBP1A, FKBP4, FKBP5, FLT1, FLT3, FLT4, FOLH1, FOLR1, FPGS, FPR2, FTO, FUCA1, FURIN, FUT4, FUT7, FYN, G6PD, GAA, GABBR1, GABRA1, GABRA5, GALR1, GALR2, GAPDH, GART, GBA1, GBA2, GC, GCG, GCGR, GCK, GGH, GHRL, GHSR, GIPR, GLI1, GLI2, GLO1, GLP1R, GLRA1, GLRA2, GLS, GLUL, GNRHR, GPBAR1, GPER1, GPR119, GPR139, GPR17, GPR18, GPR35, GPR55, GPR84, GPR88, GRB2, GRIA1, GRIA2, GRIK1, GRIK2, GRIN1, GRIN2B, GRK1, GRK2, GRK6, GRM1, GRM2, GRM4, GRM5, GSK3A, GSK3B, GSTP1, GTF2A1, GUSB, GYS1, HAO1, HAO2, HCAR2, HCK, HCRTR1, HCRTR2, HDAC1, HDAC10, HDAC11, HDAC2, HDAC3, HDAC4, HDAC5, HDAC6, HDAC7, HDAC8, HDAC9, HEXA, HEXB, HIF1A, HK1, HK2, HLA-A, HLA-DRB1, HLCS, HMGCR, HMOX1, HNF4A, HPGD, HPGDS, HPRT1, HPSE, HRAS, HRH1, HRH2, HRH3, HRH4, HSD11B1, HSD11B2, HSD17B1, HSD17B14, HSD17B2, HSD17B3, HSD17B7, HSD3B1, HSF1, HSP90AA1, HSP90AB1, HSP90B1, HSPA1A, HSPA5, HSPA8, HTR1A, HTR1B, HTR1D, HTR2A, HTR2B, HTR2C, HTR5A, HTR6, HTR7, ICAM1, ICMT, IDH1, IDO1, IGF1R, IGFBP1, IGFBP2, IGFBP3, IGFBP4, IGFBP5, IGFBP6, IKBKB, IKBKE, IL1B, IL2, IL6, IL6ST, IMPDH1, IMPDH2, INSR, ITGA4, ITGAL, ITK, ITPR1, JAK1, JAK2, JAK3, JMJD1C, JUN, KAT2A, KAT2B, KCNA3, KCNA5, KCNH2, KCNK2, KCNK3, KCNK9, KCNMA1, KCNN1, KCNN2, KCNN3, KDM1A, KDM3A, KDM4A, KDM4B, KDM4C, KDM4D, KDM4E, KDM5A, KDM5B, KDM5C, KDR, KIF11, KIT, KLK1, KLK2, KLK5, KLK7, KLKB1, KNG1, LAP3, LARS1, LCK, LDHA, LDHB, LGALS1, LGALS3, LGALS4, LGALS7, LGALS8, LGALS9, LIMK1, LIMK2, LIPE, LIPG, LNPEP, LPAR1, LPAR2, LPAR3, LPAR4, LPAR5, LPAR6, LRRK2, LSS, LTA4H, LTB4R, LYN, LYPLA1, LYPLA2, MAG, MALT1, MAOA, MAOB, MAP2K1, MAP2K4, MAP2K7, MAP3K14, MAP3K20, MAP3K5, MAP3K7, MAP3K9, MAP4K4, MAPK1, MAPK10, MAPK11, MAPK12, MAPK13, MAPK14, MAPK3, MAPK8, MAPK9, MAPKAPK2, MAPT, MC4R, MC5R, MCHR1, MCL1, MDM2, MDM4, MELK, MERTK, MET, METAP1, METAP2, MGAM, MGAT2, MGLL, MGMT, MIF, MKNK1, MLNR, MME, MMP1, MMP12, MMP13, MMP14, MMP16, MMP2, MMP3, MMP7, MMP8, MMP9, MOGAT2, MPG, MPI, MPO, MT-ND4, MTAP, MTNR1A, MTNR1B, MTOR, MTTP, MYLK, NAAA, NAALAD2, NADK, NAE1, NAMPT, NAT1, NEK2, NEK6, NEU2, NEU3, NEU4, NFE2L2, NFKB1, NFKBIA, NISCH, NLRP3, NMBR, NMT1, NMUR2, NOD1, NOD2, NOS1, NOS2, NOS3, NOX4, NPC1, NPC1L1, NPSR1, NPY1R, NPY2R, NPY4R, NPY5R, NQO2, NR1H2, NR1H3, NR1H4, NR1I2, NR1I3, NR3C1, NR3C2, NR5A1, NR5A2, NRAS, NTRK1, NTRK2, NTSR1, NTSR2, NUAK1, NUDT1, ODC1, OGA, OGFRL1, OGT, OPRD1, OPRK1, OPRL1, OPRM1, OXER1, OXTR, P2RX3, P2RX7, P2RY1, P2RY11, P2RY12, P2RY2, P2RY4, P2RY6, PABPC1, PADI3, PADI4, PAH, PAM, PARP1, PARP2, PCSK7, PDCD4, PDE10A, PDE1A, PDE1B, PDE1C, PDE2A, PDE3A, PDE3B, PDE4A, PDE4B, PDE4C, PDE4D, PDE5A, PDE6D, PDE7A, PDE8B, PDE9A, PDGFRA, PDGFRB, PDK1, PDPK1, PDYN, PER2, PFKFB3, PGD, PGF, PGGT1B, PGK1, PGR, PHLPP2, PI4KB, PIK3CA, PIK3CB, PIK3CD, PIK3CG, PIK3R1, PIM1, PIM2, PIM3, PIN1, PIP4K2C, PKM, PKN1, PLA2G10, PLA2G1B, PLA2G2A, PLA2G4A, PLA2G5, PLA2G7, PLAA, PLAT, PLAU, PLCG1, PLEC, PLG, PLK1, PNP, POLA1, POLB, POLD1, POLG, PON1, PPARA, PPARD, PPARG, PPIA, PPID, PPM1B, PPP1CC, PPP2CA, PPP2R5A, PREP, PRF1, PRKAB1, PRKCA, PRKCB, PRKCD, PRKCE, PRKCG, PRKCH, PRKCQ, PRKCZ, PRKD1, PRKDC, PRMT1, PROC, PRSS1, PRSS3, PSMB5, PTAFR, PTGDR, PTGDR2, PTGER1, PTGER2, PTGER3, PTGER4, PTGES, PTGES2, PTGFR, PTGIR, PTGS1, PTGS2, PTK2, PTK2B, PTK6, PTP4A3, PTPA, PTPN1, PTPN11, PTPN2, PTPN22, PTPN6, PTPRA, PTPRB, PTPRC, PTPRCAP, PTPRF, PTPRG, PTPRS, PYGB, PYGL, PYGM, QPCT, RAC1, RAF1, RARA, RARB, RARG, RASGRP3, RBBP9, RBP4, RCE1, RELA, REN, RET, RGS4, RIPK1, RIPK2, RIPK3, RNASE1, RNASE2, ROCK1, ROCK2, RORA, RORB, RORC, ROS1, RPS6KA1, RPS6KA2, RPS6KA3, RPS6KA5, RPS6KB1, RXRA, RXRB, RXRG, S1PR1, S1PR2, S1PR3, S1PR4, S1PR5, SCARB1, SCD, SCN10A, SCN2A, SCN5A, SCN9A, SELE, SELP, SERPINA6, SERPINE1, SETD2, SETD7, SF3B3, SGK1, SGPL1, SHBG, SHH, SI, SIGMAR1, SIRT1, SIRT2, SIRT3, SLC10A1, SLC10A2, SLC16A1, SLC18A2, SLC18A3, SLC1A3, SLC22A12, SLC22A6, SLC28A2, SLC28A3, SLC29A1, SLC2A1, SLC37A4, SLC47A1, SLC5A1, SLC5A11, SLC5A2, SLC5A4, SLC5A7, SLC6A1, SLC6A15, SLC6A2, SLC6A3, SLC6A4, SLC6A9, SLC8A1, SLC9A1, SMO, SMYD2, SNCA, SOAT1, SOAT2, SPHK1, SPHK2, SQLE, SRC, SRD5A1, SRD5A2, SREBF2, SRM, SSTR1, SSTR2, SSTR3, SSTR4, SSTR5, ST3GAL3, ST6GAL1, STAT1, STAT3, STAT5B, STAT6, STK3, STK33, STS, SYK, TACR1, TACR2, TACR3, TAOK1, TAOK3, TARS1, TAS2R31, TBK1, TBXA2R, TBXAS1, TDP2, TERT, TGFBR1, TGFBR2, TGM1, TGM2, THRA, THRB, TK1, TK2, TKT, TLR4, TLR9, TMIGD3, TMPRSS15, TNF, TNFRSF10A, TNFRSF1A, TNIK, TNK2, TNKS, TNKS2, TOP1, TOP2A, TRAP1, TRHR, TRPA1, TRPM2, TRPM8, TRPV1, TRPV4, TSPO, TTK, TTL, TTR, TUBB1, TXK, TYK2, TYMP, TYMS, TYR, TYRO3, UBLCP1, UGCG, UGT2B7, UPP1, UTS2R, VARS1, VCAM1, VCP, VDR, VEGFA, WEE1, XBP1, XDH, XIAP, YARS1, YES1, YWHAG
Column: aging-15-205285-s003.xlsx-Remove_the_probability_value_of-Unnamed_3
Caption: and SwissTargetPrediction databases, 815 target proteins corresponding to active compounds of MCLD were predicted (**Supplementary Table 3**)

Genes (813): ABAT, ABCB1, ABCC1, ABCC9, ABCG2, ABHD6, ABL1, ACACA, ACACB, ACE, ACHE, ACKR3, ACP1, ACP3, ADA, ADAM17, ADK, ADORA1, ADORA2A, ADORA2B, ADORA3, ADRA1A, ADRA1B, ADRA1D, ADRA2A, ADRA2C, ADRB1, ADRB2, ADRB3, AGPAT2, AGTR1, AHCY, AHR, AKR1A1, AKR1B1, AKR1B10, AKR1C1, AKR1C2, AKR1C3, AKR1C4, AKT1, ALDH2, ALK, ALOX12, ALOX15, ALOX5, ALOX5AP, ALPG, ALPL, AMPD1, AMPD2, AMPD3, AMY1A, ANPEP, AOC3, APEX1, APH1A, APH1B, APP, AR, ARG1, ASAH1, ATM, ATP12A, ATP1A1, AURKA, AURKB, AVPR1A, AVPR2, AXL, BACE1, BAZ2A, BAZ2B, BCHE, BCL2, BCL2L1, BDKRB1, BDKRB2, BIRC2, BIRC3, BMP1, BRAF, BRD2, BRD3, BRD4, BRD9, BRS3, BTK, C5AR1, CA1, CA12, CA13, CA14, CA2, CA3, CA4, CA5A, CA5B, CA6, CA7, CA9, CACNA1B, CACNA1H, CACNA2D1, CALCRL, CALM1, CAMK2B, CAPN1, CAPN2, CASP1, CASP3, CASP7, CASP8, CASR, CBR1, CBX4, CBX7, CCKBR, CCNA1, CCNA2, CCNB1, CCNB2, CCNB3, CCNC, CCND1, CCND2, CCND3, CCNE1, CCNE2, CCNH, CCNT1, CCR1, CCR2, CCR4, CCR5, CCR9, CD38, CD81, CDA, CDC25A, CDC25B, CDC25C, CDC42, CDC7, CDK1, CDK2, CDK3, CDK4, CDK5, CDK5R1, CDK6, CDK7, CDK8, CDK9, CENPE, CES1, CES2, CETP, CFD, CFTR, CHEK1, CHEK2, CHRM1, CHRM2, CHRM3, CHRM4, CHRNA2, CHRNA3, CHRNA4, CHRNA7, CHRNB2, CHRNB4, CHRND, CHUK, CLK1, CLK3, CLK4, CMA1, CNR1, CNR2, CPT1A, CREBBP, CRHR1, CSF1R, CSNK1A1, CSNK1G1, CSNK2A1, CTRC, CTSA, CTSB, CTSD, CTSG, CTSK, CTSL, CTSS, CTSV, CXCL8, CXCR1, CXCR2, CXCR3, CXCR4, CYP11B1, CYP11B2, CYP17A1, CYP19A1, CYP1A1, CYP1A2, CYP1B1, CYP26A1, CYP26B1, CYP27A1, CYP2C19, CYP2C9, CYP2D6, CYP3A4, CYP51A1, CYSLTR1, DAGLA, DAPK1, DBF4, DCTPP1, DGAT1, DHCR7, DHFR, DHODH, DNM1, DNMT1, DPP4, DPYD, DRD1, DRD2, DRD3, DRD4, DRD5, DUSP3, DYRK1A, DYRK1B, DYRK2, ECE1, EDNRA, EDNRB, EEF2K, EGFR, EGLN1, EHMT1, EHMT2, EIF2AK3, EIF4E, EIF4H, ELANE, ELOVL6, ENPP2, EP300, EPAS1, EPHA2, EPHB4, EPHX1, EPHX2, ERBB2, ERN1, ESR1, ESR2, ESRRA, ESRRB, EZH2, F10, F11, F13A1, F2, F2R, F3, FAAH, FABP1, FABP2, FABP3, FABP4, FABP5, FAP, FBP1, FDFT1, FFAR1, FGF1, FGF2, FGFR1, FKBP1A, FKBP4, FKBP5, FLT1, FLT3, FNTA, FNTB, FPR2, FTO, FUCA1, FURIN, FUT4, FUT7, FYN, G6PD, GAA, GABBR1, GABRA1, GABRA2, GABRA3, GABRA5, GABRA6, GABRB2, GABRB3, GABRG2, GALR1, GALR2, GAPDH, GBA1, GCGR, GCK, GHRL, GHSR, GLI1, GLI2, GLO1, GLRA1, GLRA2, GLUL, GPBAR1, GPR119, GPR139, GPR35, GRIA1, GRIA2, GRIK1, GRIK2, GRIN1, GRIN2A, GRIN2B, GRK2, GRK6, GRM1, GRM2, GRM4, GRM5, GSK3B, GSTP1, GUSB, HAO1, HAO2, HCAR2, HCK, HCRTR1, HCRTR2, HDAC1, HDAC10, HDAC11, HDAC2, HDAC3, HDAC4, HDAC5, HDAC6, HDAC7, HDAC8, HDAC9, HIF1A, HK1, HK2, HLA-A, HLA-DRB1, HMGCR, HNF4A, HPGD, HPGDS, HPRT1, HPSE, HRAS, HRH2, HRH3, HRH4, HSD11B1, HSD11B2, HSD17B1, HSD17B14, HSD17B2, HSD17B3, HSD17B7, HSD3B1, HSF1, HSP90AA1, HSP90AB1, HSP90B1, HSPA5, HSPA8, HTR1A, HTR1B, HTR2A, HTR2B, HTR2C, HTR6, HTR7, ICAM1, IDH1, IDO1, IGF1R, IGFBP1, IGFBP2, IGFBP3, IGFBP4, IGFBP5, IGFBP6, IKBKB, IKBKG, IL1B, IL2, IL6, IL6ST, IMPDH1, IMPDH2, INSR, ITGA2B, ITGA4, ITGAL, ITGAV, ITGB1, ITGB2, ITGB3, ITGB5, ITGB7, ITK, JAK1, JAK2, JAK3, KAT2B, KCNA3, KCNA5, KCNH2, KCNJ3, KCNJ5, KCNJ6, KCNK2, KCNK3, KCNK9, KCNN1, KCNN2, KCNN3, KDM1A, KDM4E, KDR, KIF11, KIT, KLK1, KLK2, LCK, LDHA, LDHB, LGALS3, LGALS4, LGALS8, LGALS9, LIMK1, LIMK2, LIPE, LNPEP, LPAR1, LPAR2, LPAR3, LPAR4, LPAR5, LPAR6, LRRK2, LTB4R, LYPLA1, LYPLA2, MALT1, MAOA, MAOB, MAP2K1, MAP3K20, MAP3K5, MAP3K9, MAP4K4, MAPK1, MAPK10, MAPK11, MAPK13, MAPK14, MAPK3, MAPK8, MAPK9, MAPKAPK2, MAPT, MC4R, MCHR1, MCL1, MDM2, MDM4, MERTK, MET, METAP2, MGAM, MGAT2, MGLL, MIF, MKNK1, MLNR, MME, MMP1, MMP12, MMP13, MMP14, MMP2, MMP3, MMP7, MMP8, MMP9, MPG, MPI, MPO, MTNR1A, MTNR1B, MTOR, MYLK, NAAA, NAE1, NAMPT, NCOR2, NCSTN, NEK2, NEK6, NFE2L2, NFKB1, NLRP3, NMUR2, NOD1, NOD2, NOS1, NOS2, NOS3, NOX4, NPC1L1, NPY2R, NPY4R, NPY5R, NQO2, NR1H2, NR1H3, NR1H4, NR1I2, NR1I3, NR3C1, NR3C2, NTRK1, NTRK2, NTSR1, NTSR2, NUAK1, ODC1, OGA, OPRD1, OPRK1, OPRM1, OXTR, P2RX3, P2RX7, P2RY12, PABPC1, PAM, PARP1, PARP2, PCSK7, PDE10A, PDE1A, PDE1B, PDE2A, PDE3A, PDE3B, PDE4A, PDE4B, PDE4C, PDE4D, PDE5A, PDE6D, PDE7A, PDE8B, PDE9A, PDGFRA, PDGFRB, PDK1, PDPK1, PDYN, PFKFB3, PGD, PGF, PGGT1B, PGK1, PGR, PIK3CA, PIK3CB, PIK3CD, PIK3CG, PIK3R1, PIM1, PIM2, PIM3, PIN1, PKM, PKN1, PLA2G10, PLA2G1B, PLA2G2A, PLA2G4A, PLA2G5, PLA2G7, PLAA, PLCG1, PLEC, PLG, PLK1, PNP, POLA1, POLB, PON1, PPARA, PPARD, PPARG, PPIA, PPID, PPP1CC, PPP2CA, PREP, PRF1, PRKCA, PRKCB, PRKCD, PRKCE, PRKCG, PRKCH, PRKCQ, PRKD1, PRKDC, PRMT1, PRSS1, PSEN1, PSEN2, PSENEN, PSMB5, PTAFR, PTGDR, PTGDR2, PTGER1, PTGER2, PTGER3, PTGER4, PTGES, PTGFR, PTGIR, PTGS1, PTGS2, PTK2, PTK2B, PTP4A3, PTPN1, PTPN11, PTPN2, PTPN6, PTPRCAP, PTPRF, PTPRS, PYGL, PYGM, QPCT, RAC1, RAF1, RAMP1, RARA, RARB, RARG, RASGRP3, RBBP9, RBP4, REN, RET, RIPK2, RIPK3, RNASE1, RNASE2, ROCK1, ROCK2, RORA, RORC, ROS1, RPS6KA1, RPS6KA3, RPS6KA5, RPS6KB1, RXRA, RXRG, S1PR1, S1PR2, S1PR3, SAE1, SCARB1, SCD, SCN10A, SCN2A, SCN9A, SELE, SERPINA6, SERPINE1, SETD7, SGK1, SGPL1, SHBG, SHH, SIGMAR1, SIRT1, SIRT2, SIRT3, SLC10A2, SLC16A1, SLC18A2, SLC1A3, SLC22A12, SLC22A6, SLC28A3, SLC29A1, SLC47A1, SLC5A1, SLC5A2, SLC5A7, SLC6A1, SLC6A15, SLC6A2, SLC6A3, SLC6A4, SLC6A9, SLC9A1, SMO, SMYD2, SNCA, SOAT1, SQLE, SRC, SRD5A1, SRD5A2, SREBF2, SSTR1, SSTR2, SSTR3, SSTR4, SSTR5, ST3GAL3, ST6GAL1, STAT1, STAT3, STAT5B, STAT6, STS, SYK, TACR1, TACR2, TACR3, TAS2R31, TBXA2R, TBXAS1, TDP2, TERT, TGFBR1, TGFBR2, TGM1, TGM2, THRA, THRB, TK1, TKT, TLR4, TLR9, TNF, TNFRSF1A, TNK2, TNKS, TNKS2, TNNC1, TNNI3, TNNT2, TOP1, TOP2A, TRAP1, TRHR, TRPA1, TRPM8, TRPV1, TSPO, TTK, TTL, TTR, TUBB1, TYK2, TYMP, TYMS, TYR, TYRO3, UBA2, UBLCP1, UGT2B7, UTS2R, VCAM1, VCP, VDR, VEGFA, WEE1, XBP1, XDH, XIAP, YARS1, YES1, YWHAG
Column: aging-15-205285-s003.xlsx-Duplicate_Removal-815_target_proteins_after_deletion_of_duplicates
Caption: and SwissTargetPrediction databases, 815 target proteins corresponding to active compounds of MCLD were predicted (**Supplementary Table 3**)

Paper: PMC10756100
